Paper: PMC10658301
Source: Rummagene, which extracts columns of genes from supplementary tables. Genes are given as human symbols even where the study used another organism, and not in the table's order.

Column: mmc1.docx-0-Gene
Caption: Multimedia component 1
Genes (8): GAPDH, IFIT1, IFIT2, IFIT3, IFIT5, TRIM14, TRIM25, TRIM5
